Paper: PMC8100589
Source: Rummagene, which extracts columns of genes from supplementary tables. Genes are given as human symbols even where the study used another organism, and not in the table's order.

Column: datasheet1.docx-0-Gene
Caption: Click here for additional data file
Genes (41): BAK1, CD83, CDKN1B, CCL2, CD40LG, CD40, CDKN1A, CAT, APOB, BCL2, CYP27A1, ABCG2, COL1A1, ABCA1, APOC3, CD36, BAX, ANGPT2, ABCB1, CD86, ABCG5, APOE, APOC2, APOA5, CASP8, ABCB11, AHR, BGLAP, BMP2, CASP3, CRP, APOA1, APOA4, CETP, ADIPOQ, CASP9, APOC1, AKT1, CD14, ABCC2, ABCG8

Column: datasheet1.docx-1-Gene
Caption: Click here for additional data file
Genes (87): SLC22A1, IL12A, MSR1, NR1I3, SLCO1B1, NOX4, DGAT1, UGT1A3, SLC22A6, SLC15A1, IRAK1, LCAT, JUN, SQLE, PDPK1, CYP7A1, SLCO2B1, PON1, IL2RA, MAPK1, CYP3A4, KIF6, MMP9, SELE, MAPK14, LPL, FASN, F5, HMGCR, RHOA, TFRC, EIF2S1, RB1, UGT1A1, MAPK3, DPP4, EIF2AK3, SREBF2, HMOX1, TLR4, CYP3A5, CYP2C8, PPARA, IL6, CYP2C9, THBS1, PARP1, VCAM1, MTTP, ITGAX, ICAM1, UGT2B7, SLC22A5, PLAU, ITGAL, VWF, MCL1, CXCL8, VEGFD, SLC22A8, FDFT1, PLTP, INS, EDN1, LRP1, LDLR, RAC1, TNFRSF1A, CYP2D6, SLC22A3, TRAF6, CYP2B6, SCARB1, SOAT1, RHOC, TLR2, F2, ITGB2, ITGAM, NOS3, SLCO1B3, TNF, PON2, CYP2C19, RHOB, LIPC, FASLG

Column: datasheet1.docx-1-Database
Caption: Click here for additional data file
Genes (42): SLC22A1, SLC22A8, TFRC, SLC22A5, PDPK1, RHOA, SLCO1B1, TNF, PPARA, VCAM1, TLR2, SOAT1, NR1I3, MTTP, SLC22A3, SLC15A1, SQLE, PLAU, RB1, RHOB, NOS3, TNFRSF1A, THBS1, TLR4, TRAF6, PON2, RHOC, SCARB1, SREBF2, UGT1A1, SLCO1B3, SLCO2B1, PLTP, SLC22A6, RAC1, UGT1A3, NOX4, VWF, SELE, UGT2B7, PON1, PARP1

Column: datasheet1.docx-2-Gene_symbol
Caption: Click here for additional data file
Genes (9): HTR3B, ATP2B1, ABCG2, CYP2D6, CYP3A4, COQ2, HTR7, SLCO1B1, DMPK
